Paper: PMC11433905
Gene lists read by software from the paper's tables and supplementary files (Rummagene). Names were converted to human gene symbols, whatever the organism studied; row order is not kept.

Column: NRR-20-858.nxml-Table_2-Primer_name
Genes (7): SLC2A3, PKM, CD86, LDHA, TAC4, MRC1, PTPN11
